Paper: PMC11628291
Gene lists read by software from the paper's tables and supplementary files (Rummagene). Names were converted to human gene symbols, whatever the organism studied; row order is not kept.

Column: DataSheet1.docx-1-Gene_Symbol
Genes (473): ABHD2, ABHD4, ABL1, ACP1, ACTB, ACTG1, ADAMTSL1, ADCY10, AFAP1L1, AFP, AKT1, AKT2, AKT3, ANGPTL2, ANGPTL4, ANKRD13C, ANXA2, ANXA5, APOBEC3G, AR, ARHGDIA, ARHGDIB, ARHGEF7, ATF2, ATF4, BAD, BAG1, BAG4, BAK1, BAX, BCAR1, BCL2, BCL2L1, BCL2L11, BCL2L15, BCL2L2, BDNF, BID, BIN1, BIRC3, BIRC5, BMF, BMP6, BNIP3, BNIP3L, BRAF, BRCA1, BRCA2, BRMS1, BSG, BST2, BUB1, BUB3, C5AR1, CALR, CASP10, CASP2, CASP3, CASP6, CASP8, CASP9, CAV1, CBL, CCAR2, CCDC178, CCDC80, CCN1, CCN2, CCN6, CCND1, CCR7, CD151, CD24, CD36, CD44, CD63, CDC25C, CDC42, CDCP1, CDH1, CDH2, CDH3, CDK1, CDK11A, CDK11B, CDK2, CDKN1A, CDKN1B, CDKN2A, CDKN3, CDX2, CEACAM1, CEACAM3, CEACAM4, CEACAM5, CEACAM6, CEACAM8, CEBPB, CEMIP, CENPF, CFLAR, CHEK2, CLDN1, CLDN18, CLIC4, CLU, COL13A1, COL4A2, CPEB2, CPT1A, CRABP2, CRIPTO, CRYAB, CRYBA1, CSK, CSNK2A1, CSPG4, CTBP1, CTNNA1, CTNNB1, CTNND1, CTTN, CXCL12, CXCL14, CXCL8, CXCR4, CYCS, DAP3, DAPK1, DAPK2, DLG1, DNMT1, DOCK1, DOK2, DYNLL2, E2F1, EDA2R, EDAR, EDIL3, EEF1A1, EEF2K, EFHD2, EGF, EGFR, EHMT2, EIF2AK3, ELANE, ELAVL1, ELK1, ENDOG, EPHA2, EPHB6, ERBB2, ETV4, EZH2, EZR, F10, F3, FADD, FAS, FASLG, FASN, FBLIM1, FER, FGF2, FN1, FOXA1, FOXC2, FOXO3, FYN, GDF2, GKN1, GLI2, GLO1, GLUD1, GNE, GRHL2, GSK3B, GSTP1, HAVCR2, HGF, HIF1A, HK2, HMCN1, HMGA1, HMOX1, HOXA10, HRAS, HRC, HSP90B1, HSPA1A, HSPB1, HTRA1, HTRA2, HTRA3, ID2, IFI27, IGF1, IGF1R, IKBKG, IKZF3, IL17A, IL1RAP, IL6, ILK, INHBB, INSR, IQGAP1, IRF6, IRX1, ITGA2, ITGA3, ITGA4, ITGA5, ITGA6, ITGA8, ITGAV, ITGB1, ITGB3, ITGB4, ITGB5, ITPRIP, JUP, KDM3A, KDR, KIF18A, KL, KLF12, KRAS, KRT14, LAMA3, LAMB3, LAMC2, LATS1, LATS2, LCK, LDHA, LGALS1, LGALS3, LGALS8, LMO3, LPAR1, LRP1, LTB4R2, LTF, MAD2L1, MAOA, MAP2K1, MAP2K2, MAP3K1, MAP3K7, MAPK1, MAPK11, MAPK3, MAPK8, MAVS, MCL1, MDM2, MEGF11, MERTK, MET, MGAT5, MMP11, MMP13, MMP2, MMP3, MMP9, MNX1, MSLN, MTA1, MTDH, MTOR, MUC1, MUC4, MYBBP1A, MYC, MYH9, MYO5A, NAT1, NDRG1, NFE2L2, NGF, NKX2-1, NOS2, NOTCH1, NOTCH3, NOX4, NQO1, NRAS, NTF3, NTRK1, NTRK2, NTRK3, OCLN, OGT, OLFM3, ONECUT1, PAK1, PAK2, PAK3, PAK4, PARP1, PBK, PCNA, PDCD4, PDCD6IP, PDGFB, PDGFRB, PDK4, PDPK1, PHLDA2, PIK3C2B, PIK3CA, PIK3CB, PIK3CG, PIK3R1, PIK3R2, PIK3R3, PIN1, PIP5K1C, PITPNC1, PLAT, PLAU, PLAUR, PLG, PLK1, PPARG, PPP1R13B, PPP2CA, PPP2R1A, PPP2R2A, PPP2R2D, PPP2R5A, PRDM1, PRDX1, PRDX4, PRKACA, PRKCA, PRKCI, PRKCQ, PRKD1, PRP4K, PTEN, PTGS2, PTHLH, PTK2, PTK2B, PTK6, PTPN1, PTPN11, PTRH2, PXN, PYCARD, QSOX1, RAC1, RAC3, RACK1, RAD9A, RAF1, RANBP9, RB1, RBFOX2, RBL2, RELA, RHOA, RHOB, RHOC, RHOG, RHOQ, RIPK1, ROCK1, ROR1, RPS6KA3, RPS6KB1, S100A11, S100A4, S100A7, SATB1, SBSN, SCRIB, SDCBP, SEMA7A, SERPINA1, SERPINB1, SERPINB5, SERPINE1, SESN1, SESN2, SESN3, SETD2, SFN, SFRP1, SH3GLB1, SHC1, SIK1, SIK2, SIRPA, SIRT1, SIRT3, SIRT6, SKI, SKP2, SLC2A1, SLC2A2, SLC39A6, SLCO1B3, SLPI, SMAD4, SMAD7, SMARCE1, SNAI1, SNAI2, SNCG, SOD2, SP1, SPHK1, SPIB, SPINK1, SPP1, SPTA1, SRC, SRPX2, SRSF3, STAT3, STK11, STK38, TAGLN, TCF7L2, TFDP1, TGFB1, THBS1, THY1, TIAM1, TIMP1, TJP1, TLE1, TLE5, TLN1, TLR3, TNC, TNFRSF10B, TNFRSF12A, TNFRSF1A, TNFSF10, TP53, TP63, TP73, TPM1, TPP2, TRAF2, TRIM31, TSC2, TSG101, TUBB3, TWIST1, UBE2C, UCHL1, USP11, USP9X, VEGFA, VPS37A, VTN, XAF1, XIAP, XRCC5, YAP1, YWHAZ, ZBTB7A, ZEB1, ZEB2, ZG16B, ZNF304, ZNF32

Column: DataSheet1.docx-4-ARGs
Genes (9): CRYAB, CSPG4, FASN, GLI2, HMGA1, NTF3, RAC3, RAD9A, SPP1
